Source: Rummagene, which extracts columns of genes from supplementary tables. Genes are given as human symbols even where the study used another organism, and not in the table's order.

Genes (1981): AASDHPPT, ABCA1, ABCB1, ABCC4, ABCD2, ABCF2, ABCF2-H2BK1, ABHD3, ABHD5, ABHD6, ABRACL, ABRAXAS1, ABTB1, ACCSL, ACE, ACKR3, ACMSD, ACOT4, ACOX1, ACP3, ACSL1, ACSL6, ACSS2, ACTL10, ACTL6A, ACTN1, ACTR6, ADAM28, ADAM8, ADAMTSL4, ADCY4, ADGRE2, ADGRE3, ADGRE5, ADGRG3, ADM, ADRB2, ADTRP, AEBP1, AFF3, AGFG2, AGMAT, AGMO, AGTPBP1, AGTRAP, AHSA1, AIRIM, AK5, AKAP11, AKR1B1, ALDH1A1, ALDH1B1, ALDH5A1, ALG1L2, ALOX15B, ALOX5, ALOX5AP, ALPK1, ALPL, AMIGO1, AMPD2, ANAPC1, ANKEF1, ANKRD13D, ANKRD16, ANKS1B, ANO2, ANPEP, ANXA11, ANXA3, ANXA6, AOAH, AOC2, AOC3, AP1AR, AP5B1, APBB1, APEX1, API5, APMAP, APOBEC3A, APOBEC3B, APOBEC3D, APOBEC3G, APOBR, APRT, AQP3, AQP9, ARAP1, ARAP3, AREG, ARG1, ARHGAP26, ARHGAP27, ARHGAP9, ARHGEF11, ARHGEF40, ARHGEF5, ARID5A, ARL1, ARL13B, ARL14EP, ARMC1, ARMC12, ARMCX2, ARMH2, ARRB2, ARV1, AS3MT, ASDURF, ASF1A, ASF1B, ASPH, ASPRV1, ASTL, ATF1, ATG16L2, ATG2A, ATG4C, ATG9B, ATOSB, ATP23, ATP6V0B, ATP6V0D1, ATP6V0E2, ATP6V1B2, AURKB, AURKC, AXIN2, B3GNT5, B3GNT8, B4GALT5, B4GAT1, BACH2, BAG2, BAIAP2, BANP, BASP1, BBS10, BCAT1, BCL11A, BCL2A1, BCL3, BCL6, BCL7A, BCL9L, BCOR, BDH1, BEND5, BEST1, BEX5, BIRC3, BLNK, BLOC1S5, BMERB1, BMX, BOD1, BOLA1, BOLA3, BORCS8-MEF2B, BPHL, BPNT1, BST1, BTLA, BTN3A2, BTNL3, BYSL, C10orf105, C12orf57, C17orf100, C17orf107, C19orf38, C19orf73, C1QB, C1QBP, C1QC, C1QTNF12, C1R, C1RL, C1orf115, C21orf91, C2CD4D, C3orf62, C5AR1, C5AR2, C5orf63, C8orf58, C8orf88, C9orf72, CA1, CA11, CA2, CA4, CA6, CACNA1H, CACUL1, CADM2, CADM4, CALD1, CALHM2, CALHM6, CAMK2N1, CAMK4, CAMKK1, CAMKK2, CANT1, CAPNS2, CARD9, CARMIL3, CASD1, CASP5, CASP8AP2, CASS4, CATIP, CATSPERH, CBX4, CCDC102A, CCDC125, CCDC127, CCDC152, CCDC17, CCDC175, CCDC200, CCDC71L, CCDC9, CCL3L3, CCN3, CCNB1, CCNB1IP1, CCNF, CCNJL, CCNL1, CCR10, CCR5, CCR6, CCR7, CCT2, CCT3, CCT4, CCZ1, CCZ1B, CD14, CD177, CD180, CD19, CD2, CD200, CD200R1, CD22, CD24, CD248, CD27, CD28, CD300A, CD320, CD3D, CD3G, CD40, CD40LG, CD5, CD55, CD59, CD63, CD72, CD79A, CD79B, CD83, CD8B, CD93, CDA, CDADC1, CDC23, CDC34, CDCA7L, CDK3, CDK5R1, CDKN2D, CEACAM1, CEACAM3, CEACAM4, CEACAM6, CEBPB, CEBPD, CEL, CENPK, CENPL, CENPQ, CENPS, CENPV, CEP250, CEP295NL, CEP70, CEP72, CEP83, CES1, CETN3, CFAP119, CFAP157, CFAP20, CFAP298, CFAP298-TCP10L, CFAP45, CFAP92, CFAP97, CFLAR, CHAC2, CHCHD4, CHCHD6, CHI3L1, CHKA, CHMP7, CHPF2, CHST15, CHSY1, CIRSR, CISD1, CISH, CKAP4, CKS1B, CKS2, CLDN9, CLEC18A, CLEC18B, CLEC4D, CLEC4E, CLEC7A, CLEC9A, CLMN, CLNS1A, CLTCL1, CLVS1, CMTM2, CMTR2, CNFN, CNIH1, CNIH2, CNN2, CNN3, CNNM2, CNR2, CNTNAP3, CNTNAP3C, COA6, COA7, COBLL1, COG2, COG6, COL17A1, COL18A1, COL6A1, COL7A1, COL9A2, COL9A3, COP1, CORO2B, CPD, CPEB2, CPEB4, CPLX1, CPT1B, CR1, CR2, CRABP2, CRACD, CREB5, CREBBP, CRIP2, CRISPLD2, CRTAM, CSF2RB, CSF3R, CSNK1A1L, CSNK1D, CSRNP1, CSTF2, CTLA4, CTRC, CTRL, CTSG, CTSK, CTSO, CWC25, CX3CR1, CXCL1, CXCL10, CXCL16, CXCL3, CXCL5, CXCL6, CXCL8, CXCR1, CXCR2, CXCR3, CXCR4, CXCR5, CXCR6, CYB5A, CYB5B, CYP27A1, CYP2D7, CYP2U1, CYRIA, CYSLTR1, CYSTM1, CYTH4, DAAM2, DAPK2, DBN1, DBNDD1, DBP, DBR1, DCHS1, DCK, DCLRE1B, DCP1B, DCTPP1, DDAH2, DDIT3, DDIT4, DDR1, DDX11, DDX18, DDX31, DDX60, DDX60L, DEDD2, DEF8, DEFA1B, DEFA4, DEMA1, DENND2D, DENND3, DENND5A, DET1, DFFA, DGAT2, DGLUCY, DHFR2, DHODH, DHRS12, DHRS13, DHX34, DIPK1A, DLAT, DLEC1, DLK2, DMAC1, DNAAF10, DNAAF11, DNAAF2, DNAH11, DNAH17, DNAI7, DNAJB13, DNAJC19, DNAJC24, DNAJC25-GNG10, DNAJC3, DNTTIP1, DOCK4, DOCK5, DOCK9, DOK3, DOK4, DOK6, DPEP2, DPEP3, DPH5, DPP4, DPY19L2, DPYS, DRAM1, DRC1, DRC2, DTD2, DTX1, DUS2, DUSP1, DYNLT4, DYRK2, DYSF, DYTN, E2F5, ECE1, ECHDC3, ECI2, ECRG4, EDAR, EDDM13, EEF1A1, EEF1B2, EEF1E1, EEF1G, EEIG1, EEPD1, EFCAB12, EFNA3, EGR3, EHBP1L1, EHD2, EI24, EID2, EID3, EIF2S1, EIF3C, ELAC1, ELANE, ELAPOR1, ELL, ELP3, ENC1, ENTPD1, ENTPD2, EPB42, EPHA1, EPHB1, EPM2A, ERFE, ERG28, ERGIC1, ERMN, ESF1, ESYT1, ETDC, ETS2, ETV2, ETV7, EXD2, EXOC6, EXOSC5, EXTL2, EXTL3, F12, F13A1, F2RL1, F5, F8A2, FAABTP, FABP4, FAHD2B, FAM110B, FAM111B, FAM114A1, FAM117B, FAM13A, FAM151B, FAM153A, FAM167A, FAM171A1, FAM174B, FAM209A, FAM209B, FAM216A, FAM220A, FAM240C, FAM241B, FAM3C, FAM3D, FAM43A, FAM53C, FANCE, FANCF, FANK1, FASLG, FAXDC2, FBL, FBLN5, FBLN7, FBXL13, FBXL16, FBXO33, FBXO5, FCAR, FCER1A, FCER2, FCGR1A, FCGR2A, FCGR2C, FCGR3B, FCGRT, FCHO2, FCMR, FCRL1, FCRL2, FCRLA, FCRLB, FDX1, FES, FFAR2, FGD3, FGD4, FGR, FIGNL1, FKBP5, FKBP9, FLOT1, FLOT2, FLT3LG, FMNL1, FNDC3B, FNIP1, FNTB, FOSL2, FOXO3, FPR1, FRAT1, FRMD4B, FRY, FTH1, FURIN, FZD2, G0S2, GAA, GAB2, GABARAPL1, GABRD, GABRR2, GADD45B, GADD45G, GALNT14, GAPT, GAR1, GART, GAS7, GATA3, GATD3, GBP1, GBP3, GCA, GCM1, GCNT1, GCNT4, GCNT7, GCSAM, GDF9, GDPD3, GEMIN4, GEMIN5, GEMIN6, GGT5, GHRL, GIMAP1, GIMAP1-GIMAP5, GIMAP2, GIMAP4, GIMAP5, GIMAP6, GIMAP7, GIMAP8, GIN1, GINS3, GIT2, GJB5, GK, GLDC, GLMN, GLT1D1, GLUL, GLYATL2, GMFG, GNAL, GNAQ, GNB2, GNG10, GNMT, GNPNAT1, GOT1, GPA33, GPATCH11, GPC2, GPCPD1, GPER1, GPR15, GPR171, GPR18, GPR183, GPR27, GPR3, GPR37L1, GPR68, GPX3, GRAMD1A, GRAMD1C, GRAP, GRB10, GRIP2, GSPT2, GSTA1, GSTA4, GSTO2, GTF2H2, GTF2H3, GTF2IRD2, GTPBP8, GTSF1, GZF1, GZMK, GZMM, H1-0, H1-2, H1-6, H2AC11, H2AC13, H2AC16, H2AC17, H2AC19, H2AC20, H2AC8, H2BC13, H2BC17, H2BC18, H2BC21, H2BC4, H2BC5, H2BC6, H2BC7, H2BC9, H3-3B, H3C12, H3C4, H4C12, H4C14, H4C3, H4C5, H4C8, HACD3, HAL, HAPSTR1, HAUS4, HBE1, HBEGF, HBG1, HBG2, HBZ, HCAR2, HCAR3, HCK, HCLS1, HCN2, HEATR9, HECW2, HEMK2, HES1, HEY1, HGH1, HIBADH, HIF1A, HIP1, HIRIP3, HK3, HKDC1, HLA-DOA, HLA-DOB, HLA-DPA1, HLA-DQA1, HLA-DQA2, HLA-DQB1, HLA-DQB2, HLA-DRA, HLA-G, HLTF, HLX, HMG20A, HMGB2, HMGB3, HOMER2, HOOK1, HOXB2, HOXB4, HP, HPCAL4, HPF1, HPS5, HRH2, HSD17B8, HSD3B7, HSDL2, HSF4, HSPA1A, HSPA6, HSPA8, HSPBAP1, HSPE1, HSPH1, HYCC2, HYLS1, ICAM1, ID1, ID3, IDI1, IDO1, IER5L, IFI44L, IFIT1, IFIT1B, IFIT3, IFITM10, IFITM2, IFITM3, IFNG, IFNGR1, IFNGR2, IFNL1, IFRD1, IGF1R, IGF2R, IGFBP4, IGFBP6, IGIP, IL10RB, IL12RB2, IL13RA1, IL17RA, IL17RB, IL18RAP, IL1R1, IL1R2, IL1RAP, IL1RN, IL23A, IL24, IL27, IL32, IL4R, IL6R, IL7, IL7R, IMPA2, IMPDH1, INIP, INKA2, INPP4B, INSL3, INTS5, IQSEC1, IRAG1, IRAK3, IRS2, ISL2, ISOC2, ITGA9, ITGAX, ITM2C, ITPK1, ITPRIP, JDP2, JMJD4, JMJD6, JRKL, JUP, KATNBL1, KATNIP, KAZN, KBTBD6, KCND1, KCNG1, KCNH7, KCNJ15, KCNJ2, KCNK7, KCNRG, KCTD6, KDM6B, KDSR, KIAA0232, KIF13A, KIF16B, KIF1B, KIF20B, KIF24, KIF27, KLF16, KLF5, KLHL14, KLHL2, KLHL25, KLHL9, KLRB1, KLRC1, KLRG1, KMO, KNOP1, KREMEN1, KRT23, LACTB2, LAMP2, LARGE2, LASP1NB, LAT2, LAX1, LBH, LCAT, LCK, LCMT2, LCN10, LCNL1, LDHB, LEF1, LEO1, LETM2, LGALS9C, LHFPL6, LHPP, LILRA1, LILRA2, LILRA5, LILRA6, LILRB2, LILRB3, LIMK2, LIMS2, LIN7A, LINGO3, LIPN, LIPT1, LITAF, LMNB1, LMTK1, LOC102724594, LOXHD1, LOXL1, LPAR6, LPCAT2, LRFN1, LRFN3, LRG1, LRP10, LRRC25, LRRC4, LRRC70, LRRN3, LRWD1, LSMEM1, LSP1, LTB4R, LTBR, LTF, LY6E, LY6G6C, LY9, LY96, LYN, LYPD2, LYPD4, LYVE1, MACROD2, MAD2L1, MADCAM1, MAEA, MAFF, MAGEH1, MAGI2, MAK, MAL, MAMDC4, MAML3, MAN1C1, MAN2A2, MANEAL, MANSC1, MAOB, MAP1LC3B2, MAP2K3, MAP2K4, MAP3K3, MAP3K8, MAP4K4, MAP7, MAPK14, MARCHF9, MARCKS, MARS2, MAST3, MAT2B, MATCAP1, MB21D2, MBD6, MBOAT2, MBOAT7, MCEMP1, MCF2L2, MCOLN1, MCTP2, MCUR1, MEF2B, MEGF9, METRNL, METTL13, METTL16, METTL18, METTL21A, METTL25, METTL2A, METTL2B, METTL5, MFAP4, MFGE8, MGAM, MGAT2, MGLL, MICAL1, MIDN, MIF, MIMS1, MIPEP, MIS12, MIS18A, MIX23, MKNK1, MKRN2, MMAB, MME, MMP1, MMP25, MMP28, MMP8, MMP9, MNDA, MOCS1, MOCS2, MOCS3, MORC4, MPPE1, MPZ, MPZL1, MRAP, MRM1, MRM2, MROH6, MRPL14, MRPL17, MRPL19, MRPL3, MRPL39, MRPL46, MRPL50, MRPL58, MRPS12, MRPS17, MRPS18B, MRPS18C, MRPS23, MRPS31, MRPS33, MS4A1, MS4A4E, MSANTD4, MSH2, MSL1, MSLN, MSRB1, MSRB2, MTARC1, MTFR2, MTHFS, MTLN, MTRFR, MTX1, MUSTN1, MVK, MVP, MXD1, MXD3, MYBPC3, MYBPH, MYC, MYH10, MYO1E, MYO1F, MYO9A, N4BP3, NAA15, NABP1, NADK, NAGS, NAMPT, NAPEPLD, NAPSA, NARF, NARS2, NAT1, NATD1, NBEAL2, NCAPH2, NCF1, NCF2, NCF4, NCKAP1, NDRG2, NDUFA8, NDUFAF1, NDUFAF4, NECAB2, NECTIN1, NECTIN2, NEFL, NEK3, NELL2, NEXN, NFAM1, NFE2, NFIL3, NFKBIA, NFKBID, NFKBIZ, NHERF4, NHLRC4, NHS, NIBAN1, NIBAN3, NINJ1, NKAIN2, NKX3-1, NLE1, NLGN3, NLRC4, NLRP1, NLRP12, NLRP2, NLRP3, NLRP6, NLRX1, NOB1, NOC3L, NOD2, NOG, NOL11, NOL3, NOP53, NOS3, NOTCH1, NOTCH2NLB, NOTCH2NLR, NPDC1, NPEPL1, NPIPB3, NPL, NPM3, NQO1, NQO2, NR3C2, NR4A2, NR4A3, NR6A1, NRBF2, NRDC, NSFL1C, NSG1, NSMCE2, NSUN7, NT5C2, NT5E, NTNG2, NUDCD1, NUDT7, NUDT8, NUFIP1, NUGGC, NUMB, NUP35, NUP42, NXF3, OAS1, OAS2, OAS3, OAZ2, OCIAD2, OGA, OGFOD1, OLAH, OLFM2, OMG, OPLAH, OPN3, OPRL1, OR2B6, OR4D1, ORC5, ORM1, OS9, OSBP2, OSBPL10, OSBPL2, OSCAR, OSER1, OSGIN1, OSM, OTX1, OXER1, OXNAD1, OXSM, OXT, P2RX1, P2RY10, P2RY13, PABPN1L, PACSIN2, PADI2, PADI4, PAGR1, PAICS, PAIP1, PAK1IP1, PALB2, PALS2, PANK2, PANX2, PAPLN, PAQR6, PAQR8, PARP1, PARS2, PATJ, PAX5, PCBP3, PCGF6, PCNX1, PCSK1N, PCYOX1, PDCD2L, PDCD7, PDE12, PDE1B, PDE4B, PDE4DIP, PDLIM7, PDP2, PEAK3, PECAM1, PELI1, PER1, PEX11A, PEX12, PEX13, PFKFB2, PFKFB3, PFKFB4, PFN2, PGAM2, PGBD2, PGD, PGGHG, PGS1, PHACTR1, PHC2, PHF14, PHF21A, PHF24, PHF6, PHOSPHO1, PHTF1, PI16, PI3, PICALM, PID1, PIGP, PIGY, PIK3C2B, PIK3R4, PIM3, PINK1, PINX1, PISD, PJA1, PKHD1L1, PLAAT2, PLAUR, PLB1, PLBD1, PLCB2, PLD4, PLEKHB1, PLEKHF1, PLEKHG1, PLEKHO2, PLIN3, PLIN4, PLIN5, PLK3, PLPPR2, PLXDC2, PLXNB3, PLXNC1, PMEPA1, PNMA6A, PNMT, PNOC, PNPLA1, PNPLA7, PNPT1, POGLUT3, POLR1E, POP1, POR, POU2AF1, PPA1, PPAT, PPCDC, PPIAL4H, PPIL1, PPM1K, PPP1R12B, PPP1R3B, PPP4R1, PRAG1, PRDX2, PRDX4, PREX1, PRIM1, PRKCD, PRMT2IP, PRMT6, PRMT9, PROK2, PRPS1, PRPS2, PRR13, PRR19, PRR33, PRRT1, PRSS36, PRSS50, PRSS57, PSAT1, PSD, PSMD14, PSPH, PSTPIP2, PTAFR, PTEN, PTGDR2, PTGDS, PTGES, PTGES3, PTGS2, PTPN12, PTPN6, PTPRCAP, PTPRE, PTPRK, PTRH1, PTTG2, PURA, PUS3, PVRIG, PXN, PYCR3, PYGL, PYGM, PYURF, QNG1, QPRT, QRSL1, QTGAL, R3HDM4, RAB15, RAB20, RAB24, RAB29, RAB31, RAB36, RAB3A, RAB3D, RAB40C, RAF1, RALB, RALGAPA2, RALGPS2, RAPGEF6, RARA, RASGRF2, RASGRP4, RASL11A, RASSF2, RBBP9, RBKS, RBL1, RBM11, RBM43, RBM47, RBP7, RBPJ, RCAN3, RCN2, RCN3, RCVRN, RDH5, REC8, RECK, RELT, REM2, RENBP, REPS2, RETN, RETREG1, RFK, RFLNA, RFX2, RFX5, RGL2, RGL3, RGL4, RGS1, RGS2, RHBDL1, RHOG, RHOH, RIDA, RILPL2, RIPOR3, RLIG1, RLN1, RNASEH2A, RNASET2, RNF112, RNF13, RNF130, RNF135, RNF141, RNF144B, RNF149, RNF166, RNF175, RNF19B, RNF227, RNF24, ROPN1L, RORC, RPF2, RPGRIP1, RPL10, RPL10A, RPL13, RPL13A, RPL15, RPL18A, RPL19, RPL23A, RPL27, RPL29, RPL30, RPL31, RPL34, RPL35A, RPL36A, RPL36A-HNRNPH2, RPL37, RPL37A, RPL38, RPL5, RPLP0, RPP38, RPS10, RPS10-NUDT3, RPS11, RPS12, RPS14, RPS15A, RPS16, RPS17, RPS18, RPS21, RPS23, RPS25, RPS27, RPS28, RPS29, RPS3, RPS3A, RPS5, RPS8, RPSA, RRAGD, RRP12, RRP15, RSAD2, RSL1D1, RSPH10B, RSPH10B2, RTKN2, RTL6, RTL8B, RTN3, RTN4R, RTP4, RTP5, RUBCNL, RUFY4, RUSC2, RWDD2B, RXFP4, RXRA, S100A1, S100A11, S100A12, S100A8, S100A9, S100B, S1PR1, SACS, SAMD8, SAP25, SARDH, SAT1, SBNO2, SCD, SCD5, SCGB1C1, SCYGR4, SDHAF4, SEC14L1, SECTM1, SELENOH, SELENOM, SEMA3B, SEMA4A, SERPINA1, SERPINB1, SERTAD3, SESN2, SFN, SFRP5, SGK1, SGPP1, SH2B2, SH2D1A, SH3GLB1, SHC2, SHISAL2A, SHKBP1, SHQ1, SHROOM1, SIGLEC5, SIGLEC7, SINHCAF, SIPA1L2, SIPA1L3, SIRAL2, SIRPA, SIRPB1, SIRPB2, SIRPD, SIRPG, SIRT4, SIT1, SLA, SLAIN1, SLAMF6, SLC11A1, SLC12A9, SLC13A3, SLC15A3, SLC15A4, SLC16A3, SLC16A5, SLC16A7, SLC19A1, SLC22A1, SLC22A15, SLC22A4, SLC25A12, SLC25A29, SLC25A37, SLC25A4, SLC25A51, SLC26A8, SLC2A14, SLC2A3, SLC30A4, SLC35F2, SLC37A3, SLC39A14, SLC39A8, SLC43A2, SLC45A4, SLC49A3, SLC4A10, SLC51A, SLC5A10, SLC5A9, SLC66A2, SLC67A1, SLC6A6, SLC7A5, SLC8A1, SLC9A8, SLCO3A1, SLFN5, SLPI, SMAP2, SMARCD3, SMDT1, SMG8, SMIM15, SMN2, SMPDL3B, SNRPD2, SNTA1, SNX25, SNX7, SOCS1, SOCS3, SOD2, SOFU1, SORL1, SOX8, SP4, SPACA6, SPACDR, SPAG4, SPATA2L, SPATA45, SPATA7, SPDL1, SPI1, SPIB, SPIDR, SPINK8, SPNS3, SPRY1, SPTSSB, SRGN, SRPK1, SRR, SSH2, SSTR3, ST20-MTHFS, ST3GAL2, ST3GAL4, ST3GAL6, ST6GALNAC2, STAB1, STAMBPL1, STAP1, STAT5B, STBD1, STEAP4, STOML1, STON1, STRBP, STX10, STX3, STYXL1, SUCLA2, SUCLG2, SULF2, SULT1A1, SULT1A2, SULT1B1, SUSD2, SVIL, SWAP70, SYCP3, SYN1, SYNJ2BP-COX16, SYP, TACC3, TAF1A, TAFA1, TALDO1, TAMALIN, TAS2R40, TBC1D14, TBC1D31, TBC1D3L, TBC1D8, TBKBP1, TBL1X, TBXAS1, TCAF1, TCEA3, TCEAL1, TCEAL2, TCF7, TCL1A, TCL1B, TCTN3, TDP1, TDRD3, TECPR2, TEFM, TERB2, TESPA1, TET2, TEX54, TFAM, TFE3, TFEB, TGFA, TGM3, THAP2, THBD, THBS3, THEM6, THEMIS, THEMIS2, THNSL1, THNSL2, THOC3, THSD8, TIFA, TIGD2, TIGD5, TIMP2, TJP2, TJP3, TKT, TLE2, TLE3, TLN1, TLR2, TLR4, TLR5, TLR6, TMA16, TMCC1, TMCC3, TMEM102, TMEM106B, TMEM109, TMEM119, TMEM120A, TMEM121, TMEM121B, TMEM126B, TMEM132A, TMEM14A, TMEM156, TMEM170B, TMEM177, TMEM204, TMEM229B, TMEM238, TMEM245, TMEM25, TMEM253, TMEM263, TMEM35B, TMEM38B, TMEM45B, TMEM68, TMEM71, TMEM88, TMIE, TMIGD2, TMPO, TMSB15A, TMT1B, TMTC1, TNFAIP2, TNFAIP3, TNFAIP8, TNFRSF10C, TNFRSF12A, TNFRSF13B, TNFRSF17, TNFRSF1A, TNFRSF1B, TNFRSF6B, TNFRSF9, TNIP1, TNNI2, TOB2, TOM1, TOMM5, TOMM70, TOX2, TP53INP2, TP53RK, TPCN2, TPD52L2, TPST1, TRABD2A, TRAPPC6A, TRAT1, TREM1, TREML4, TRHDE, TRIB1, TRIM25, TRIM32, TRIM4, TRIM47, TRIM61, TRIM68, TRIM73, TRIP6, TRMT5, TRPM6, TRUB1, TSC22D3, TSEN34, TSLIG3B, TSPAN16, TSPOAP1, TSR1, TTC27, TTC7B, TTC9B, TTLL3, TTLL4, TUBA1A, TUBA4B, TUBB2A, TUBB4A, TUBD1, TUBE1, TUFT1, TUT7, TWIST2, TWNK, TXLNG, TYK2, TYROBP, TYW3, U2AF1, UBA2, UBALD2, UBASH3A, UBE2B, UBE2J1, UBE2R2, UBIAD1, UBTD1, UBTD2, UBXN2B, UGDH, UIMC1, ULK1, UMPS, UNC5A, UPF1, UPK3B, UPP1, USB1, USE1, USP15, USP18, USP32, UTP14A, UTP23, VAPA, VASP, VCPKMT, VDR, VEGFA, VENTX, VMP1, VNN1, VNN2, VPREB1, VPREB3, VPS8, VPS9D1, VSIG1, VSIR, WARS2, WASF3, WASHC5, WDCP, WDFY3, WDR3, WDR54, WDR86, WDR89, WFDC1, WFIKKN1, WLS, WNT10A, WNT16, WWC3, WWP2, XAF1, XCL2, XKR3, XKR8, XPO6, YAE1, YARS2, YEATS4, YIPF1, YPEL3, ZBTB33, ZBTB9, ZCCHC10, ZDHHC17, ZDHHC18, ZDHHC19, ZFAND2A, ZFP14, ZFP3, ZFP30, ZFP62, ZFP82, ZIK1, ZKSCAN4, ZMYND15, ZNF117, ZNF140, ZNF146, ZNF154, ZNF17, ZNF181, ZNF184, ZNF2, ZNF219, ZNF22, ZNF223, ZNF225, ZNF232, ZNF234, ZNF239, ZNF253, ZNF260, ZNF273, ZNF28, ZNF287, ZNF30, ZNF304, ZNF329, ZNF333, ZNF35, ZNF354B, ZNF354C, ZNF385D, ZNF394, ZNF404, ZNF416, ZNF419, ZNF420, ZNF430, ZNF439, ZNF467, ZNF480, ZNF502, ZNF516, ZNF525, ZNF526, ZNF527, ZNF540, ZNF547, ZNF550, ZNF563, ZNF582, ZNF583, ZNF584, ZNF585B, ZNF594, ZNF607, ZNF624, ZNF626, ZNF649, ZNF681, ZNF696, ZNF71, ZNF74, ZNF746, ZNF749, ZNF771, ZNF772, ZNF773, ZNF780B, ZNF785, ZNF786, ZNF790, ZNF792, ZNF813, ZNF816, ZNF823, ZNF837, ZNF84, ZNF845, ZNF860, ZNF879, ZNF891, ZNF91, ZNF92, ZNG1F, ZSWIM3, ZSWIM6, ZW10
Column: 41598_2024_60945_MOESM1_ESM.xls-Table_S5-name

Paper: PMC11068872 (part 4 of 4)
